Paper: PMC7708918
Source: Rummagene, which extracts columns of genes from supplementary tables. Genes are given as human symbols even where the study used another organism, and not in the table's order.

Column: 12870_2020_2744_MOESM3_ESM.xlsx-table_s2-Table_S2_Fluorescent_labelled_multiplex_PCR_matching_schemes_of_the_102_insertion_deletion_markers
Caption: Of the 170 InDels chosen throughout the genome (10 per chromosome), 10**2**  Additional file 3: Supplementary Table S2. Fluorescent labelled multiplex PCR matching schemes of the 102 insertion/deletion markers
Genes (6): CLIC1, GPANK1, C6orf47, PRB3, MSH5, BAG6
